Source: Rummagene, which extracts columns of genes from supplementary tables. Genes are given as human symbols even where the study used another organism, and not in the table's order.

Genes (22): B2M, BCL10, BCL2, BCL6, BIRC3, BTG1, BTK, CARD11, CCND3, CD58, CD70, CD79B, CHD2, CREBBP, DTX1, EP300, EZH2, GNA13, H1-4, ID3, IRF8, KLF2
Column: 12094_2023_Article_3307.nxml-Table_4-B-cell_lymphomas

Genes (21): IGH, MYC, MYD88, NOTCH1, NOTCH2, PIM1, PIM2, PLCG2, POU2AF1, PRDM1, SF3B1, SGK1, SOCS1, STAT3, STAT6, TCF3, TET2, TNFAIP3, TNFRSF14, TP53, UBE2A
Column: 12094_2023_Article_3307.nxml-Table_4-T-cell_lymphomas

Genes (14): ARID1A, ARID1B, ATM, CD79A, DDX3X, FBXW7, FOXO1, HIVEP2, IGLL5, IKZF3, ITPKB, LYN, MAP2K1, MAP3K14
Column: 12094_2023_Article_3307.nxml-Table_4-Unnamed_2

Genes (16): MEF2B, MKLN1, NFKBIE, NSD2, P2RY8, PLEKHG1, POT1, PTPN11, RPS15, S1PR2, SIN3A, TRAF2, TRAF3, XPO1, ZMYM3, ZNF292
Column: 12094_2023_Article_3307.nxml-Table_4-Unnamed_3

Genes (8): ATM, BCL2, BCL6, CCND1, CDKN2A, FOXO1, MYC, TP53
Column: 12094_2023_Article_3307.nxml-Table_4-Unnamed_4

Genes (7): CD28, DNMT3A, IDH2, JAK1, JAK3, PLCG1, PRDM1
Column: 12094_2023_Article_3307.nxml-Table_4-Unnamed_7

Genes (8): RHOA, SETD2, STAT3, STAT5B, TET1, TET2, TP53, VAV1
Column: 12094_2023_Article_3307.nxml-Table_4-Unnamed_8

Genes (6): ARID1A, CTCF, FYN, LCK, NFAT5, NFATC2
Column: 12094_2023_Article_3307.nxml-Table_4-Unnamed_9

Genes (6): NOTCH1, PREX2, PRKCQ, RB1, TET3, TRRAP
Column: 12094_2023_Article_3307.nxml-Table_4-Unnamed_10

Paper: PMC11026206
